Source: Rummagene, which extracts columns of genes from supplementary tables. Genes are given as human symbols even where the study used another organism, and not in the table's order.

Genes (7): MYC, CCNG2, PGR, GREB1, IGFBP3, RPLP0, ESR1
Column: v1.xml-Table_1-Gene

Genes (29): INPP4B, SLC30A1, FAM234B, PIK3CA, ARHGAP26, SLC25A29, BCAR3, MYBL1, DNAJB4, PTEN, MTUS1, IGFBP3, RNF144A, GATA3, MYC, RASGRP1, PDGFRL, YPEL2, SMTNL2, RDX, CD8A, SDHA, PHLDA1, STAT3, CDCA7, DAAM1, TNF, MUC1, ID2
Column: v1.xml-Table_3-FeatureName

Paper: PMC5503796
